Paper: PMC10720597
Source: Rummagene, which extracts columns of genes from supplementary tables. Genes are given as human symbols even where the study used another organism, and not in the table's order.

Column: JEX2-2-e116.nxml-TABLE_1-Gene_name
Genes (20): LDHA ATP1A1 MSN JUP LMTK3 EEF1A1 KRT2 ITGA7 DSG1 PRDX1 HBA1 KRT1 KRT14 ACTB RBCK1 NT5E ITGA3 C4A PLP2 ITGB1

Column: JEX2-2-e116.nxml-TABLE_2-Gene_name
Genes (9): TMX3 CALD1 HSD17B12 OAS2 VAMP3 PRSS12 MEGF6 ANXA11 DNAJC13

Column: JEX2-2-e116.nxml-TABLE_3-Gene_name
Genes (10): JUP DSP KRT16 KRT1 KRT81 CD151 KRT2 KRT5 KRT9 KRT34

Column: JEX2-2-e116-s002.docx-2-Gene_name
Genes (44): PTPRJ FMNL2 TIMP3 FLNB IGF1R MELTF RPL4 S100A10 COL5A1 CFH SLC25A3 AEBP1 GAS6 ADAM10 LGALS3 H2BC11 TPI1 ABI3BP RPL3 TNC SERPINE1 TENM4 A2M MYH9 ATP2B2 ANXA8 ACTN1 EHD1 FSCN1 SEMA3B ASNS SLC6A20 FERMT2 DAAM1 ITGA3 ATP2B4 ATP5F1B BSG EGF FN1 HSPG2 CD151 ATP5F1A PZP

Column: JEX2-2-e116-s002.docx-3-Gene_name
Genes (147): LDHB A2M MYH6 CCL21 SERPINA1 TBX6 AKAP13 ITIH4 CD151 INS H2AC1 PLG IGLL5 RAPGEF1 HSPG2 AGRN CC2D2B BNC2 ALG5 XPNPEP3 CDH17 HRNR AFM CTSL NAP1L4 ELN RFX1 C3 SLC7A5 FN1 KRT1 CCDC42 H2BC1 LPA APOD FGA COL11A1 COL18A1 TDRD15 SERPINA4 FGG COL11A2 ITIH2 TF KMT2C CD109 SHROOM3 KRT34 VWF PARD3B SLC2A1 LIPG BSG ZNF304 DCD KRT5 SEMA5A EEF1A1 NOP9 C9 MRPL15 CSTF2T CFI COL8A1 CELSR1 CDADC1 APOE SUPT6H FBN1 SFRP5 HBB EBI3 ITIH1 KRT81 MORC1 PIGR APOA4 FRZB NOC4L IGFBP5 SETDB1 RPS27A ATP5F1B LAMP1 HEATR1 GSN C1QA STAG1 HBA1 HSP90B1 SFRP1 ZNF835 HEATR3 CARD10 NUP98 KPRP JCHAIN PLIN4 ATP1A1 TSPAN11 DSP CAMTA1 COX8C GAS2L1 C1QB APOC3 DDX27 APOB ZFHX4 SERPINF1 CD5L CDC123 PHF2 KRT9 VWA5B1 KRT2 CFB SUSD1 SERPIND1 CLU ANXA2 FNDC1 PTGFRN C5 FGB ENPP2 VTN CTSD JUP CPZ ING2 KDF1 ZNF70 TRNAU1AP NACC2 RDX FBN2 FAM90A1 APC CCNB1 KRT16 CLSTN2 IGLL1 AMN PPP1R26 GAPDHS CASC3

Column: JEX2-2-e116-s002.docx-5-Unnamed_1
Genes (36): KRT1 ENO1 HSPA5 RDH5 APOE FN1 LOXL1 EFEMP1 TIMP3 C3 ANXA2 SDCBP ATP5F1B KRT10 HTRA1 CFH VTN HSP90AA1 C5 CLU GPNMB EFEMP2 CD63 CD81 ACTN4 FBN2 KRT2 ADAMTSL5 APCS FBLN2 ANXA5 ITGAV ANXA1 HSPG2 C9 CRYAB

Column: JEX2-2-e116-s004.xlsx-H2O2_enrichment-Unnamed_9; JEX2-2-e116-s004.xlsx-H2O2_abundance-Unnamed_9
Genes (86): IGLL5 ALB EEF1A1 HBA1 SERPINA1 ITGAV IST1 RAP1A KRT1 APOE C3 TADA2B KRT2 GLIPR2 MFGE8 ALDOA MSN APOB FGG PRDX1 SLC2A1 GP1BA SDCBP LDHA ADGRG4 GNAL PDE4DIP PRDX4 HPX JUP A2M TF SERPINA4 LDHB VAT1L TUBA1A ST13 DSG1 JCHAIN NHERF1 FXYD1 CP CHMP1B EDIL3 FN1 HSPA1A ATP5MC1 SERPIND1 C4A HSPA8 ITIH2 KRT10 SRI CHMP4B GSN NT5E CYSTM1 ACTB ITGA3 SERPINC1 C1QC DSP KRT9 CD109 BASP1 CFB APOH VTN FGB COL28A1 PDCD6IP XPNPEP3 CFL1 KRT5 FGA HBB ITGB1 AKAP13 PKM KPLCE PLP2 ITIH1 RPS27A ITGA7 ATP1A1 ATP5F1B

Column: JEX2-2-e116-s001.xlsx-H2O2_enrichment-Unnamed_8; JEX2-2-e116-s001.xlsx-H2O2_abundance-Unnamed_8
Genes (330): VAT1 PZP RPL27A KRT10 ATP5F1A PCOLCE2 TUBA1A IQGAP1 COL6A3 CPLANE1 H3C15 TERT CKB MROH2B PRDX1 SLC3A2 C3 F5 CLU FAM135A TTYH2 RPL14 SLC12A4 RTN4 NUDCD3 HRAS LGI1 MRPL15 HGFAC NCSTN SYNM CCT3 PRPH2 CD44 COL11A1 ITIH4 C1R CDH5 KNG1 ARHGAP21 XPO5 JUP NOS1AP SNX27 CD63 SLC6A6 PTGFRN RAB11B ACACA STRA6 MYO6 SPP2 SHANK2 PLP2 HBB FBLN2 VNN1 SLC7A5 PLTP MYL6 SAG ABCC4 FMOD LUM ODAD3 AFM HMGN2 MTMR9 ITGA7 NSRP1 PDE6B CCT4 LRPPRC CYSTM1 VPS35 TF ABCC3 PHLDB1 CLIC6 ENTREP1 AHCY GLIPR2 SLC16A3 POP7 KRT14 SYNE3 ATP6V0A1 TFRC H1-4 CD74 SLC41A2 RP2 CLASP1 ABCB5 ITIH2 CSPP1 PKM ANXA1 PYGL APOB ACAN ZSWIM4 SLC4A2 C7 ZMYND11 GNB1 CHEK2 PTPN23 DLX6 PTPRZ1 LRP1 VPS4B ATP1A3 WFIKKN2 SERPINA3 VCPIP1 SERPINA7 CAPS SUN5 C5orf15 SHKBP1 VAT1L ENO1 CNGB1 SLITRK4 ABRA RDH5 ARFGAP2 ITSN2 THBS1 COL18A1 ITIH3 RAB7A RAC1 COLEC12 PYGM FAM241A COL5A1 CD151 ANXA7 CSRP1 PTPRG SMARCA2 RLBP1 HSPA1B RAP1B NHSL2 TLN1 GC PPA1 TUBB PGD APOA1 CA12 ZNF462 RAB5C GSTP1 WDR81 ITGB1 GNAI3 A2M SNX19 KRT6A NT5E SLC12A5 DNAH8 A1BG CYFIP2 CLTC PLCL2 SERPINF1 RAB18 GAPDH VDAC1 ANXA11 PGAM1 CELF3 ECHS1 F2 NOS1 SCAMP3 LDHB CRISPLD1 EPHA2 HSP90B1 EEF1A1 BASP1 RPS27A RBCK1 FBLN1 PPP3CC NHERF1 COL6A1 SLC26A7 CCDC186 C5 HBA1 SERPINC1 BSG BRD9 FETUB FLVCR2 TNRC6A SPRY2 PDE8A DSP KRT1 CARD10 RPL7 GAPDHS BEST1 ITGA6 BBS5 GUCY2F SDCBP NRROS ALB RNF213 H2BC11 ICOSLG LRGUK RPS8 DAO GON4L PRDX2 ALDH9A1 PDCD6IP ECE1 COL12A1 ABI3BP GSN SLC16A1 MYH15 ATP5F1B REPS1 ANGPTL7 FLRT2 RAB5B DNASE1L2 APOE THBS4 SERPINF2 MFGE8 MSN TAOK3 LAMP2 CSTF2T GUCY1A1 SERPINA1 STKLD1 ANXA2 GNA11 LDHA DRC12 RAB1B LZTFL1 WDR1 ATP1B1 P3H1 KRT2 EEF2 VDAC2 ACTB KCNJ13 CDC123 ENPP2 SLC2A3 MYCBPAP ATP1A1 HSPA5 ITGAV DEFB119 TCP1 ANXA5 LAMP1 ROM1 CLDN6 CPB2 DLG1 PLA2G7 EFEMP1 ANXA6 STOM H2AC6 ZBTB49 PROS1 ISG15 DISP3 ITIH1 EPB41L2 CAPZB CPNE2 CFL1 PTK7 FN1 PTGDS GNAI2 SYNGR2 NSD1 EID2 UCMA STAM SPNS2 EZR ITGA2 C4A PFKL CPD AKAP13 FLNA LMTK3 GPRC5C GRK1 CCBE1 SLC5A3 PLXDC2 ITGA3 RHOC ATP2B2 RGR ARRB1 OAS2 HSPA8 CD81 ACACB AHCYL2 TAF3 ZBED8L SLC25A4 PKP1

Column: JEX2-2-e116-s005.xlsx-H202_enrichment-Unnamed_12; JEX2-2-e116-s005.xlsx-H202_abundance-Unnamed_12
Genes (225): SLFN11 RAB5B CAPZA1 VTA1 KNG1 SLC16A3 C1QC NEDD4L SERPINF1 FN1 ANXA2 EEF1A2 PPA1 BSG GRIP2 FXYD1 COL1A1 CA12 AKAP13 ALDOA ITIH2 FNTA TBX6 BROX NAV2 FKBP1A APOA1 SLC12A4 FGB HSPA8 SH3BGRL ITGA6 VDAC1 CD81 HRAS ATP2B2 SLC4A2 NALCN PDCD6IP CALM1 LDHA RBCK1 RALA APOB AEBP1 ZNF516 DACT2 KRT10 KRT2 CHD1 ANXA5 CLTC LRRC28 CIMAP1C AHCY SLC6A6 FLRT2 FBLN1 CENPF BEST1 ITGAV ABCC6 FAM234A YTHDF1 AGPS EIF4G3 DSP ASXL3 CSRP1 P3H1 HGS CLIC6 GSDMA PGAM1 SLC16A1 SRI GLIPR2 TPI1 NPTN KRT14 S100A14 SLC38A3 ENO1 CTXN1 RAP1B GNAI2 ITGA7 SLC26A7 ARF1 WDR1 IQGAP1 TTYH2 AHCYL2 STRA6 GNG12 CPNE3 ATP1B1 C4A GSTP1 ISG15 CD151 MT-CO2 TF AK1 CTSD LMNA THBS4 CPB2 CLDN6 HSP90AB1 ALB KRT1 BASP1 CHMP2A PRDX1 A2M CD2AP RAB11B NUP188 DLG1 ATP1A1 C7 NAGLU SERPINC1 MFGE8 PLP2 THBS1 CMTM4 YWHAG USP8 NT5E PDCD6 PTPN13 NHERF1 PFKL PIAS3 LDHB TUBB PGK1 ITGB1 EFEMP1 HBB IST1 PKM PROS1 CFL1 CHMP4B ITGA3 ANXA7 STAM2 C9 DDHD1 YWHAE ACTB RAB5C KRT18 KAT6B ZBTB47 MSN OTOG PLEKHB2 ST6GAL1 DSG1 IGFN1 PSME1 C3 ANXA11 VCP DAO RRAS2 PTPN23 SDCBP TFG ITIH3 PLET1 TP53BP2 FRMD4B RLBP1 HBA1 ITIH4 SLC7A5 TUBA3D C5 CCDC191 LMTK3 APOE GNB2 GSN RAB1A F5 PEBP1 EEF2 YWHAZ COL1A2 ST13 CLU CFH PTP4A1 DGKK TCHHL1 PRSS21 CNP CD63 SOD1 DCTN2 CYSTM1 RPS27A FZD7 JUP PPP3CC PRDX2 NIPAL2 EDIL3 GAPDH DNAJA1 HSPB1 HSPA1B KPLCE RAC1 RAB7A VAT1L MYO6 SLC3A2 VPS4B MYL6

Column: JEX2-2-e116-s006.xlsx-H2O2_Enrichment-Unnamed_7; JEX2-2-e116-s006.xlsx-H2O2_Abundance-Unnamed_7
Genes (743): FXYD1 RRAS2 TGFB1I1 VCAM1 OAS2 AHSG TMED4 C4A TTYH2 VDAC2 ASAH1 HSPA8 ABI3BP YWHAB RPE65 C1S PLA2G7 NEDD4L ALDH9A1 ANXA7 BST1 VIM PTPRJ ARSD COPA HUWE1 GET3 PGRMC2 RPL3 GLIPR2 ABHD16A CISD2 MPDZ CP TTC7B SDCBP AP2B1 XPNPEP1 CILP EPHA2 ADAM17 SPR SNTB1 SCRIB TUBB STAM TMED10 MERTK AGPAT3 APOA1 ABCB1 MX1 CTNNB1 CLTRN SLC13A3 ABR CD68 LRRC9 CSF1R RAB21 ERGIC1 PLXNA1 CD81 SLC16A1 SLC25A5 SCARB1 GNAI2 TM9SF4 SLC6A20 VAT1 HSPA5 ZDHHC5 PRG4 SLC75A1 LAMTOR1 COL6A3 IL4I1 RDH11 PRSS12 CLDN6 RAB1A AKR7A2 MDH2 GNG12 DIP2B PGD EPHX1 SEC24C SLC5A3 MMP14 CCT3 ACAN F2 WDR48 ITGA3 FLOT1 CYRIB PLS3 NHERF1 HBA2 PSMC5 ATP13A1 CD47 CDC42 SERPIND1 NCEH1 PTPRF PFKP MAN2A1 ATP11A ATP6V0A1 GALK1 CCT2 CCT8 EPRS1 CCT4 CA12 FLNA DDB1 ITGA6 PLXDC2 VCL JUP SLC20A2 ATP5F1B SPTBN1 PSMD2 CDH3 CACNA2D1 ANXA11 TAP1 GNAI3 HSP90B1 STRA6 ATP6V0C LDHA TMED7 CCDC93 ANO6 DYNC1H1 MELTF PLXNB2 NIBAN2 RAB10 APEH GNA11 STT3B UTRN BAIAP2 RRH RPS20 BPNT1 ILK CAPG FSCN1 LANCL1 GFPT1 CPNE2 SERPING1 FN1 ACTB SERPINF1 SLC9A1 INSR RRAS PSAT1 CFH HYCC1 ALOX15 NT5C3A STT3A PDCD6 RHOA THBS1 CLPTM1 ANXA1 MYH14 HSPG2 PSMC1 TARS1 TXNL1 FASN ISG15 LRRC8A GDI2 RAB11B APOD RPL18A CNIH4 ADH5 VAMP3 SUPT6H GPNMB PDIA3 YWHAH S100A10 PSMC2 UGP2 AEBP1 MYO1D TRAPPC8 SLC4A2 RDH10 CAD NCSTN STUB1 RPS25 HBB RPLP0 PRDX2 PPA1 ESYT2 ADAM10 CORO1B AKR1A1 DMD CORO1C PGM1 ANXA6 SRPRB RGR SERPINB1 ACSL1 PGK1 CTNND1 TKFC FBN1 RBP1 BEST1 RPS2 ERAP1 ATP2B4 HSD17B12 PLA2G4A LSS AHNAK ENPP4 HK1 QSOX1 FLRT2 ITGB5 RNPEP CYBRD1 PSMB3 MYADM LAMP1 NPEPPS RDX GSDMD AHCYL2 GRB2 RPL10 RPL27A ARF4 NPTN MME TCP1 PABPC1 VASN SYNGR2 THSD4 HSPB1 CANX FERMT2 CYFIP2 ARHGDIA AP2A1 CTSC RPL7A CLU TMX3 RAB5C RIGI ATP6V1A CYSTM1 CNDP2 PSMD13 MTHFD1 GAPDH ANXA4 IFITM1 CNTN1 ATP1B1 RLBP1 RPN1 ARF6 WASF2 CAPZB COL5A1 CRYAB TKT CALR LTA4H LMAN2 MYH9 FLNB KNG1 PCDHGC4 ANXA5 LOXL1 KRAS VAT1L CPNE1 MET MYO1E PROS1 RPL5 PYGM ACSL6 CNP PTGFRN FARP1 CAV1 CLIC4 RPS6 ABCC3 DAAM1 RPL14 C1R STX4 SEPTIN8 PEBP1 PFKL CKAP4 TJP1 RP2 LUM LSR SERPINA7 ALDOA SCCPDH FLNC MLEC SEMA3B ITIH4 RPL24 CTSD SLC2A3 CAPN2 EFEMP1 SLC12A2 SCARB2 ACTR3 CYB5R3 FBLN2 EHD1 P2RX7 MICAL1 A2M PPIA GNAS PDGFRB FAAH HSPA1B UPP1 PVR KIDINS220 CBR1 ABCE1 HEXA SERPINC1 POSTN MYO7A RAP1A CPD PTPRA RBP4 RTN3 PDLIM5 CLIC6 GGT1 SERPINH1 CLIC1 ATP6V1B2 CRB2 STXBP2 ANXA8 RPS4X SLC31A1 DLG1 VNN1 PPP3CA VDAC1 SLC4A4 RTN4 KCNJ13 TMED9 PZP GNB1 TOLLIP PTCH1 CALD1 UGGT1 RUVBL2 KIF5B C7 HTRA1 PTPN23 PLTP THBS4 CPB2 EFR3B APOE CD276 REEP5 PAK2 TMX1 JAM3 LRP1 HRAS COL8A1 MSN LLGL2 CD151 EHD3 SLC6A9 MYOF UBA7 AGPAT1 PSMC3 PGAP6 RAB12 GSN PSMA3 ATP5F1A VCP PDCD6IP PGAM1 SERPINB6 ENO1 PLOD2 SERPINF2 DHRS7 MYO1C TGFBI KYAT3 RPS3A SLC7A10 RAB14 ENPP2 PLEKHB1 MFGE8 CTNNA1 BASP1 RPS9 NDRG2 SNTB2 UBA1 EGF HSP90AB1 CYP4F3 ASNS CLTC PIP4P1 SLC39A12 GAS6 MAPK3 WARS1 RRAGD GDI1 TM9SF3 SERPINA3 LIPG PRDX1 CD63 GSR SLC16A3 RARS1 RAB6A ITM2B RPL7 SYPL1 SLC7A5 ALDH3A2 EDIL3 TXNDC5 LGALS3 SCAMP3 CNNM3 SPTAN1 BCAT1 TOM1 ITGB8 USP8 EIF4A1 ST13 GSTP1 STOM IQGAP2 PPM1B ATP2B2 LGALS3BP PREB CPNE3 ITGB1 ERLIN2 CD109 TF UBR4 PEPD TXN ALDH1A3 DNAJC13 SERPINA1 VPS4A XDH PAK4 BROX RAN CA14 LGALS9 ABCA1 TPI1 EEF1G LAMP2 SLC12A7 SERPINE1 PHGDH GLB1 GLUL PPP2R1A EEF2 SLC23A1 TMX4 S100A14 MEGF6 RAB13 ACTN4 NAPRT EIF5A2 ATP1A1 NOTCH2 FMNL2 KRT1 TTC7A RHOG RO60 GPRC5C CAND1 CAMK2D PARK7 TBC1D10A TUBB4B GJA1 ITGA5 RPN2 ARPC1B NSF ERP29 EPB41L2 PI4KA TRPV4 SLC5A5 RAB5B LCN2 ACSL3 CXADR ARPC4 TSPAN3 TENM3 CPQ RPL4 TLN1 CCT7 P3H1 PFN2 MYRF RAC1 MAP2K2 SLC38A5 SLC4A5 COL3A1 ACLY GNAI1 AP3B1 MAP4K4 STAT1 USP5 RETSAT WDR1 ATL3 TYRO3 CD2AP PTK7 HSPA2 RNF213 CAMK2G HGS GNB2 CDC50A PTPRM ENAH DPYSL2 NPC1 NT5E HEXB RALA CSPG5 TFRC RTCB DBNL ABHD6 RAB7A LRPAP1 SLC44A2 TENM4 IDH1 RPS16 C3 MACROH2A1 EZR GC F10 STX3 EIF4G1 ANXA2 AFM FAM234A IARS1 PTGDS PPIB HNRNPU BSG HSPA9 MRAS PPP2CB GPX1 ITGAV CD44 CKB ITPR1 VTN SURF4 ACTN1 POR ERBB2 ARL8B SLC25A3 LOX CCT6A TNC PKM EFR3A TPP1 RPS8 ACO1 PALS1 APMAP SCAMP2 RPL10A YWHAE TLCD4 NCKAP1 SLC44A1 DHCR24 ATP2B1 PDIA4 IGF1R ITIH2 EIF3C SLC30A1 F3 RAP2A EHD4 MYO6 TIMP3 AHNAK2 NAP1L4 APOB H2BC11 PLEC MYO10 SLC6A6 RUVBL1 GANAB P4HB ABCC4 RPSA EEF1A1 S100A6 RDH5 ATP1B3 SLC1A4 DDOST HSP90AA1 ITIH3 TAGLN SLC3A2 IQGAP1 GPM6A RPL8 KRT10 PRKAR2A AP2M1 TMEM98 DDAH1 VPS35 NDRG1 PAPLN TAOK3 ITGA7 KRT2 SLC1A5 SLC6A8 FBLN1 CCT5 PCYOX1 PSMD3 TMEM33 NAGLU TUBA1C FLVCR2 STXBP3 NME1 LDHB G6PD KPNB1 PYGL MYL6 RPL18 HSPA4 RPL17 LMAN1 ALB ESYT1 PSMD11 IDH2 A1BG ABCC1 SLC37A2 ATP6V1H GPRC5B HACL2 PRKCA F5 AHCY RPL15 LNPEP SNAP23 MVP ASS1 RPS27A RAB2A

Column: JEX2-2-e116-s008.xlsx-H2O2_Enrichment-Unnamed_7; JEX2-2-e116-s008.xlsx-H2O2_Abundance-Unnamed_7
Genes (519): CLU EVA1A PRDX2 TCP1 RPL10A AP2M1 COL6A2 ATP1A1 FN1 THBS1 ACTB FMNL2 NPTN SERPINE1 HSPB1 MVP PSMD13 AEBP1 SLC39A12 RPL3 PPM1B PCDHGA9 TSPAN3 MRAS HTRA1 RAB6A CPB2 CD276 EFR3B RPS24 GPM6A CCT7 RPS14 CYB5R3 TENM4 RPL5 DARS1 FXYD1 PPP2R1A SLC4A2 GNA11 RPL18 HSPG2 INSR CDC50A TUBA1A SDCBP NIBAN2 ISG15 TUBB4B EZR HRAS PLS3 SLC31A1 ALDH3A2 RDH5 DYNC1H1 ATP5F1B GANAB RAB5B DNAJC13 LANCL1 APOE CCT8 KRT6A RPL8 PARK7 OAS2 PRDX1 ST13 CCT2 TFRC SNTB1 USP5 PRKAR2A DERL1 PTPRF M6PR STXBP1 HSP90AA1 WASF2 RARS1 PTGFRN ITGB5 LOXL1 NUCLEOLIN RPL26L1 COL5A2 CANX P3H1 GET3 MELTF CD63 PSMC1 UBA1 RHOA DNM2 CSRP1 MYO6 PLTP VCL ITGB1 ABR ARSD FLNC SLC25A4 LRP1 GNAI2 FSCN1 RPS2 ADAM10 TMX1 F5 ANXA1 FARP1 NHERF1 FZD1 C1R ATP6V0A1 RPS6 SERPINA1 RPN2 P4HB CLIC4 TPI1 ANO6 LMAN1 THSD4 PEBP1 EIF5A2 ANXA8 CD81 SERPINC1 CORO1C APOB MACROH2A1 KRT1 STOM RPS26 FLVCR2 RPS23 COL18A1 MTHFD1 PFKP TTYH2 CD151 VAMP3 SLC5A5 SCRN1 G6PD SLC7A4 PGD COL5A1 EPHX1 EEF1G CKB SLC6A8 EDIL3 CAMK2D SLC9A1 PCBP1 VCP COLEC12 CACNA2D1 ATP6V1B2 CNP SLC7A5 NME1 DHRS3 F2 EHD4 RAB2A CP CD58 ALOX15 SURF4 PVR PTK7 BSG CPNE2 ITGA3 GNB1 FASN CYFIP2 TMEM106B IGF2R LDHB UTRN RPS16 FBN1 HACL2 ABCB1 AHCY COL8A1 CLIC1 ARF1 CLTC RPL24 UBC RAB22A KRT14 RPL4 GSTP1 SNTB2 IDO1 PLEC RRAS S100A14 ATP1B1 H3C15 ACLY PCDHGC4 GNA13 FLNA PLXNB2 PPA1 SYNGR2 LGALS3 PYGL VDAC2 EFEMP2 NAPRT ACTN4 DMD GAS6 CTSD ANXA2 ACTC1 ABI3BP FBLN2 SLC25A3 PSMC2 RAB7A LUM SLC44A1 CD44 JUP AGPAT3 ENPP2 RPL7A LGALS9 CFH AP2A1 HSP90B1 RAB11B RDH11 ACTR1A IFITM3 FLNB LSS KCNJ13 RTN4 SLC20A2 LOX PFN1 PDGFRB HSPA5 COPA DAAM1 HSPA8 ARHGDIA NAGLU RPL7 CAVIN1 MLEC CCT3 RAN RETSAT EIF4A1 GC SLC23A1 DNAH8 ATP2B4 RPS25 RPS3A TLN1 BEST1 ATP11A PPIA PPP1CA ACSL6 SLC2A3 ENO1 ITIH2 MERTK RAP1B KRT10 SLC16A1 CD47 DBNL HBB SERPING1 PI4K2A NOTCH2 STAT1 MYH9 GNB2 CAP1 SLC6A20 LMAN2 MYO10 PLSCR3 LGALS3BP RPS9 GPRC5B C4A TIMP3 EFEMP1 KRT2 PGRMC2 ARMC3 ANXA6 BASP1 IDH1 SERPINA7 COPG2 TM9SF3 SERPINF2 HNRNPH1 RBP4 KIF5B MSN C3 SERPINH1 ANXA7 RAB14 HSD17B12 VNN1 CNNM3 MYL6 COL11A1 WFIKKN2 C1QC EEF1A1 THBS4 GNAI3 SRSF7 EHD1 RPLP0 RPL14 ATP6V1A PTPRA CALD1 ITIH4 CFL1 SRI FBLN1 RLBP1 PGK1 CAPZB SCARB2 GJA1 H2BC11 MX1 MYO1D SLC5A3 RPE65 RAC1 ALDOA AHNAK PTPRJ FAM234A CDH3 VPS35 FERMT2 CRYAB PTGDS ANXA11 HSP90AB1 SPTBN1 CPNE3 TNC ITGAV PSMD2 SORT1 MFAP3L ACTN1 IFIT3 SCARB1 PDIA3 CCT6A STX3 ALB AHCYL2 EEF2 SERPINF1 NCEH1 RALA RGR PSMD11 RHOC NT5E GPRC5C RAB1A IQGAP1 RPL10 GALK1 KRAS CPNE1 TMED10 AKR7A2 UGP2 CYSTM1 CAND1 STUB1 TF ITGA6 PDCD6 KNG1 CORO1B PFKL GAPDH GSN HSPA1B GPX1 LDHA MYH14 RPS8 GDI2 NCSTN EIF5B GSDMD WDR1 TMX3 RPL13 TUBB C7 DDOST PTTG1IP RAB10 HNRNPU PRSS12 PROS1 SEMA3B ITIH3 PDCD6IP SLC13A3 PI4KA ALDH9A1 SORL1 PZP WARS1 SLC1A5 MYO1C ABCC3 CTNNA1 RPS18 NOMO1 RPL13A ASNS VASN STXBP3 TMED9 SCAMP2 APOA1 ITGB8 RPS4X GDPD5 ATP5F1A ILK SERPINE2 PKM MYBBP1A RPL15 HEXA TRPV4 TENM3 LASP1 PSMA3 PDIA6 CLIC6 MEGF6 RAB18 UPP1 GNAS RHOG RDX CTSC A2M BCAT1 EGF CTNND1 RPL18A ITGA7 VAT1 VIM IGF1R CFI NCKAP1 MFGE8 PGLS RPL27A ATP2B2 CCT4 VAT1L CKAP4 LGMN ICAM1 ANXA5 SPTAN1 MYOF TKT CTNNB1 H2AJ SLC3A2 CRB2 ATP1B3 STRA6 SLC4A5 CAPN2 C1QTNF3 STXBP2 CXADR S100A16 S100A10 NPC1 EPHA2 RPN1 GSR

Column: JEX2-2-e116-s007.xlsx-Hi-risk_6_Enrichment-Unnamed_9; JEX2-2-e116-s007.xlsx-Hi-risk_6_Abundance-Unnamed_9
Genes (185): FLNA IGSF8 HRNR GAPDH RAP1B CNP RHOA MYL6 HP PGAM1 ATP2B4 KRT1 AGRN APOH EEF1A1 C1QC LAMP1 GNG12 PODXL KRT10 PTGIS TKT TSPAN9 ITGB4 APOE ITGB1 HSPA8 APCS BSG ITIH1 CPNE1 HRG TF PDGFRB A2M ANXA5 GNB1 ENO1 EDIL3 GNAI3 SERPINF2 JCHAIN ITIH4 FN1 CASP14 MYADM CFL1 YWHAE DSC1 SLC3A2 SERPIND1 FLG2 C4A CDSN FGA ACTN1 CD9 C6 SERPINF1 FGB APOA1 CTSV TXN COL18A1 ITGAV C9 CPNE3 KRT6A DCD PKM VTN PPIA PRDX1 HBA1 IGLL5 NHERF1 SFRP1 GSTP1 TFRC VCL APOB APOA4 DSP HSPA1A PFN1 KRT9 CFH CXADR KRT80 GSN MFGE8 CFB PRDX2 LDHB ANXA3 SERPINC1 RAB2A MYH9 GPR143 ACTB SLC7A8 C3 JUP PLTP ITGA6 ACTA2 KRT27 ACE2 EHD1 C5 HBB ITIH2 KRT16 EZR ITGA3 GJA1 RALA C4BPA ANXA2 SLC7A5 KNG1 CLTC ALDH1A3 RAB1A PGLYRP2 SERPINA7 SBSN CFI CPNE8 SLC2A1 CP ALB CLU ATP1A1 RPS27A TUBB KRT5 ANXA1 LDHA ARF1 C1R F11R KRT12 AOC3 CANX DPYSL2 DYNC2H1 HPX ROR1 HLA-A S100A10 KRT14 PRSS3 SLC44A2 CD63 PGK1 HSP90AB1 ANXA6 CTSD SFRP5 KRT2 HSP90AA1 C1QB SDCBP ACTN4 PLG CAT C2 TUBB4B ANXA11 FGG LIPG GNAS GNAI2 THBS1 CKM PRDX6 HSP90B1 AZGP1 TUBA1A DSG1 HSPA5 PTGFRN MSN PDCD6IP

Column: JEX2-2-e116-s010.xlsx-Hi-risk_Enrichment-Unnamed_11; JEX2-2-e116-s010.xlsx-Hi-risk_Abundance-Unnamed_11
Genes (149): ATP1A3 JCHAIN ZNF304 CD151 AGRN ANKRD31 HPX C9 SLC7A5 GAPDH ZNF835 DSP C3 SHROOM3 ITGB1 TBX6 PLTP SERPINC1 ALB ANXA1 VTN RPS27A KPRP A2M ING2 AFM SERPINA7 ITIH2 MSN FN1 CASC3 PLIN4 TNFRSF6B PPP1R26 HBA1 LAMP1 GNAT1 PLG GSN CGAS SETDB1 ZNF70 EEF1A1 LRTM1 SAG ENO1 LDHB PDE6A MYH9 H2BC3 TF OR5A2 MORC1 MFGE8 SLC61A1 AMN APOH LIPG C1QB ABCC1 SERPINF1 HEATR3 ITIH1 FGA ARHGAP29 SLC2A1 KDF1 APOD KRT10 SEMA5A CYFIP2 INS ENO3 C4A HBB PPP1R7 C1QC HEATR1 SERPINA4 ATP1A1 LPA SHC3 PKM C5 KRT5 ABCA4 PRDX1 KRT9 ANXA3 ITIH4 HSPD1 VCAN ANXA11 KRT1 APOE HRG HSPA8 DCD LOXL4 PTGFRN USP48 APC SERPIND1 APOA4 APOC3 CP FGG CCDC42 FBXL17 RAPGEF1 ZFHX4 THRA SLITRK4 SERPINA1 CPZ APOB LDHA ITGA3 KPLCE EBI3 CSTF2T CLU CTSL GAPDHS TUBA1A STAG1 H2AC1 JUP IGLL1 KRT16 ANXA2 FGB HRNR ETNK2 CARD10 COL18A1 NUP98 LIFR ACTB GNB1 ANXA5 KRT2 MRPL15 AKAP13 TLR2 IGLL5 CFB PDE6B SLC3A2

Column: JEX2-2-e116-s003.xlsx-Hi-risk_Enrichment-Unnamed_11; JEX2-2-e116-s003.xlsx-Hi-risk_Abundance-Unnamed_11
Genes (257): LUM EBI3 AFM FRZB APOM PHF2 HMCN1 A1BG THBS1 ENPP2 APOE DCD AOC3 FHOD3 KRT2 COL11A2 PTPN22 TLR4 DSP KRT23 NUP98 DCAF10 COL11A1 SNX18 MDN1 FGG DCAF4L2 FBN1 MT-ND5 FGA IFT122 PCDHB7 SACS CAMKV FGF9 ENTPD1 FN1 MUC16 TOR1AIP2 CELSR1 PLG SYMPK BAP1 ALB TSTD2 CKM BRD9 TSPAN11 GPRC6A C4BPA HEATR1 MNMIP1 FCSK HRG ZNF713 TIMP3 CHD1 GNB5 SLC2A1 EFHC1 ARHGAP12 C9 H4C1 CDC123 COX8C TDRD6 GDF11 PPP1R7 EIF1AD KRT10 C4A INS ZNF70 KIAA1191 MUC17 F2 TMEM198 TF BRWD1 SLITRK4 HP SFRP5 HPX INF2 KRT1 CCDC66 C5 CLHC1 INTS4 DYDC1 DST LGALS3BP COL8A1 PEAK1 NNT LIPG TAMM41 KPRP C6 SUPT6H CCDC80 EME1 TOP6BL CP HIPK2 FGB LGI1 PLTP EYS ZNF891 NRIP1 CCDC60 SUSD1 DSG1 SEPTIN4 ITIH2 CDADC1 POP7 SERPINA7 CD109 KRT13 TTC5 AKAP13 RARRES2 CYSLTR1 C1QA MROH1 NEXN GSN C7 RALGDS FANCM SERPINF1 PPARA IGFBP5 SEMA3B TSSK4 PCLO ZKSCAN5 FAM90A1 ITIH4 MGLL APOC3 CD5L CFB CNTN1 KRT9 MARK2 ANKRD31 PAM CARD10 HBA1 AGRN AEBP1 GC NOC4L PIGR EEF1A1 MRPL15 SH2D4B A2M CLASP2 LDHB ROPN1 HBB ABR SERPINC1 HRNR KCNIP2 ADAD1 TOP3A SERPINF2 PPP1R26 IGF1R H2AC1 COL18A1 CFH LTF MFGE8 JUP VTN MED6 ZFHX4 MYT1L LONP1 RBP4 C3 C1QB SERPIND1 KMT2C APOH RFX1 TARBP1 ANXA2 SLMAP MORC1 ARHGAP45 ZNF239 PRSS1 APOB IFT22 SERPINA4 CUL9 C8B KCNS2 TMC3 PTGFRN UBALD1 POGZ LYL1 JCHAIN RPGRIP1L TLCD3A ITIH1 APOA4 NACC2 SPRYD7 RDX LRP4 VWF CLSTN2 VPS13A CCNQ APCS CCDC154 PKP1 FBN2 KIAA1217 C1QC RARG ELN C8A OR5A2 ZNF446 BNC2 SETDB1 H2BC1 FLG2 LAMC3 PCF11 PARD3B CTSV IGLL5 CACNA1H EFCAB9 SFRP1 CCL21 SERPINA2 NCR3 NOP9 ANKRD11 SAA4 GPR160 NAMPT APOA1 EPM2AIP1 XPNPEP3

Column: JEX2-2-e116-s009.xlsx-Hi-risk_Enrichment-Unnamed_11; JEX2-2-e116-s009.xlsx-Hi-risk_Abundance-Unnamed_11
Genes (207): STK4 COL14A1 CP KRT1 NIBAN3 HBA1 KRT23 TOP1MT SERPIND1 APOE SFRP5 C3 C8orf82 AGRN C7 COL18A1 NFASC PARD3B FNDC1 FAT2 NRIP1 KRT34 BAP1 CC2D2B SLC3A2 F2 C5 EBI3 ACTB PRRC2A ANKRD31 APOC3 HSP90B1 UBALD1 GSN BNIP5 BSG HBB ALB APCS JCHAIN H2BC1 JUP NUDCD3 GC SLC2A1 MCM7 APOA1 PLTP RARRES2 LTF ERFE LGALS3BP MGLL GAPDH DNAH8 PYGM NBEA CCNB1 KRT2 CARD10 SERPINC1 KPRP RRP1B DSP ELN KIFAP3 FRZB MTBP GAS2L1 HP SUSD1 C6 LIFR PLIN4 CRP C9 NPEPL1 CD109 ANXA5 CGB2 CPNE6 CACNA1H SERPINF2 TSTD2 FBXL17 CD5L PRSS1 VWA5B1 SEMA3B KRT81 HEATR1 APMAP SERPINA2 ATP1A1 KRT5 KMT2C FBN2 HSPA12A GPR158 POP7 PLA2G4B CFI SERPINA5 HSPG2 DNAH2 FBN1 AKAP13 CCDC60 MRPL15 KRT9 ZNF891 GNAL F13A1 PPP1R21 PIGR HPX AOC3 TARBP1 SFRP1 COL11A2 SPATA18 ADCY10 PEAK1 ALDOA ITIH1 TMEM200A H1-5 SETDB1 CDH17 ACSL5 C4A PIWIL2 XPO5 TRNAU1AP ITIH4 MGAM FAM90A1 NUP98 CTSD PPARA ALG5 RBP4 A2M CAMTA1 NCAM1 H1-2 CUL9 PPP1R15B SERPINA7 KPLCE AHSG ITGB1 ASH1L LCP1 APOB APOH SERPINA4 FNTA DDX3X OR5A2 APOM LYL1 PELI3 COX8C ACE2 COL11A1 INS GSTP1 CTSV CDC123 FLG2 ANXA2 LDHB LIPG ZFHX4 THBS1 RDX TDRD15 ATP5F1B APOA4 MYH6 PON3 ZNF70 COL5A1 NAP1L4 MFGE8 LCAT LGI1 PPP1R7 ITIH5 SERPINF1 GDPD4 IGFBP5 A1BG KCTD12 BICRAL MORC1 GDI2 ITGA3 AFM IGLL5 ITIH2 KRT10 EEF1A1 FUT9 DDX27
